Paper: PMC11395215
Gene lists read by software from the paper's tables and supplementary files (Rummagene). Names were converted to human gene symbols, whatever the organism studied; row order is not kept.

Column: 13058_2024_1876_MOESM2_ESM.xlsx-Table_S1-Gene; 13058_2024_1876_MOESM3_ESM.xlsx-THR-190-Gene
Genes (544): A1BG ABCA3 ABCG1 ABHD11 ACAD10 ACTN4 ADAM10 ADAM17 ADAMTS13 AFAP1 AFG2B AGGF1 AGPS AGR2 AK2 AKR1C1 AKR1C2 AKR1C3 AKR7A3 ALAS1 ALDH1A2 ALDH3B2 ALDH4A1 ALDH6A1 ANTXR1 ANXA3 ANXA8 APLF APOL6 AR ARFGEF3 ARHGAP21 ARHGAP26 ARID2 ARL1 ARMH3 ASAP1 ASB8 ASPH ATG10 ATL2 ATOSA ATP5MC2 ATP6V1G1 AZI2 B2M B3GNT5 BABAM1 BBIP1 BCL2L12 BCL2L15 BCLAF3 BLOC1S2 BLVRA BMAL2 BMP1 BORCS7 BUB1 BZW2 C10orf95 C12orf76 C17orf58 C17orf67 C2orf42 C8G C9orf152 CA12 CALCOCO2 CAMKK1 CAMKMT CAMLG CASP4 CASP7 CAV1 CAV2 CBFA2T3 CBL CCAR2 CCDC125 CCDC148 CCDC149 CCDC150 CCDC30 CCDC82 CCDC9B CCNY CD59 CDC14B CDC20 CDC42EP3 CDC50A CDK6 CECR2 CENPX CFAP119 CFAP74 CFB CHMP1B CHPT1 CHST11 CLCF1 CLDN3 CLDN9 CLIP4 CMPK1 COL28A1 COLGALT1 COPZ1 COQ7 COTL1 COX11 COX7C CPE CPT1A CRADD CREB3L4 CROT CRYL1 CSAD CSGALNACT1 CSTB CUL4B CYB561 CYP1A1 CYP2J2 CYP46A1 CYTH3 D2HGDH DCDC2 DCXR DDA1 DEGS2 DENND2B DEPDC1 DGCR6L DHFR2 DHRS13 DHX40 DNAJA3 DNAJB13 DNAJB4 DNAJB6 DNAJC17 DORIP1 DPH6 DSE DTX2 DTX3L DUSP8 DVL2 DYNC2LI1 E2F6 EFNA5 EGFR EIF2AK2 ELAPOR1 ELL3 EME2 EML1 ENTPD2 ENTPD7 EPHB2 ETS1 ETV6 EVA1A EXOC6 EXT1 F3 FAF1 FAHD1 FAM174A FBXO30 FBXO6 FERMT1 FGD6 FKBP1A FLYWCH2 FMNL2 FOXA1 FRAT1 FRAT2 FSTL1 FTL FYN FZD3 FZD4 FZD7 GADD45A GALNT2 GATA3 GBP1 GEMIN8 GET1 GFOD1 GHITM GHR GIN1 GLRA2 GNA13 GNG12 GPAM GPD1L GPR157 GPR160 GSKIP GTPBP1 HAPSTR1 HDAC7 HELZ HID1 HINT3 HP1BP3 HS3ST3B1 HS6ST3 HSF2 ICA1 ICAM1 ICAM3 IFI16 IFIT1 IFIT3 IFT22 IGSF5 IL15 IL15RA IL4R INPP5D IRAK1 IRF1 IRF3 ISCA2 ISCU ISOC1 ITGB1 ITPR3 ITPRIP JTB KCNK6 KCNQ3 KCNS2 KICS2 KIF21A KIF2C KIF4A KIFC2 KLHDC9 KLHL25 KLHL35 KRTAP2-1 LAMB1 LAMC1 LARGE1 LCE1E LDHB LEO1 LGALS3BP LIN52 LMNB2 LMTK3 LNX1 LOXL2 LPAR6 LPP LUZP1 LYN LYRM9 LYZL6 MALL MAML2 MAML3 MAP4K4 MAP7D1 MAPT MARCKS MBLAC2 MCU MET MINDY1 MIPEP MLPH MMAA MOAP1 MOB3C MPHOSPH10 MRFAP1 MRGPRX1 MRPL28 MRPS34 MSH2 MSN MTMR2 MYEF2 MYO10 MYO9B NAA30 NAAA NAV2 NCAM2 NCAPH NCK2 NDUFA10 NDUFB10 NEDD9 NHERF1 NME3 NOSIP NPDC1 NPEPPS NRP1 NSF NSFL1C NUCB2 NUDT12 NUDT16L1 NUP155 OAF OAZ3 ODF2L OLFM1 OSMR OXSM P3H2 PABPC1L2B PAFAH1B1 PAFAH2 PAIP2 PALM PANK2 PARP12 PARP4 PAX9 PBX1 PCYOX1L PDCD4 PDGFC PDPK1 PECR PER2 PEX11B PEX7 PGGT1B PIERCE1 PIGH PIGZ PIK3CD PIM1 PIMREG PITPNC1 PLA2G12A PLAAT4 PLCH1 PLEKHM2 PLEKHM3 PLPP5 PLSCR4 PLXNA1 PMCH PML PMM2 PMVK PNPLA6 POLD1 POLR2F PPARA PPM1A PPP1R14D PPP1R15A PREX1 PRG2 PRLR PRR15L PRRC1 PSMB9 PTK7 PXDC1 PYM1 RAB11A RAB13 RAB5B RAB5C RABL3 RALGAPA1 RBM45 RBM7 RBMS1 REEP5 REEP6 RHEBL1 RHOB RHOH RHOT2 RICTOR RIPK4 RMDN3 RND3 RNF220 ROCK2 ROR1 RPL11 RPS2 RPS29 RPS6KA5 RRAS2 RRP9 RSAD1 RSPH1 RXYLT1 SAMD9 SCAMP1 SDHAF3 SEC11C SEC16A SEC23B SECISBP2 SELENBP1 SELP SEMA3F SERF2 SERTAD3 SETMAR SFMBT2 SH3BGRL SHTN1 SIDT1 SIK3 SLC13A5 SLC16A6 SLC1A2 SLC25A16 SLC25A3 SLC29A2 SLC35A1 SLC35B1 SLC38A1 SLC39A11 SLC4A8 SLC50A1 SLC66A3 SMIM1 SMIM14 SNRPE SP100 SPATA2L SPATA31F1 SPATA7 SPATS2L SPDEF SPRR4 SPTAN1 SPTLC2 SRD5A1 SRSF6 ST6GALNAC2 STAC STARD10 STARD5 STK38 STUB1 SUMF1 SURF1 SVIL SYNDIG1L SYNGR2 SYNJ2BP TADA2B TAP2 TAPBP TBC1D30 TBCK TCEAL7 TCEANC TDG TEAD1 TENT4A TFF1 TFF3 TGFB3 TGFBI TGFBR2 TGIF1 THAP6 TINAGL1 TLCD3A TMEM134 TMEM141 TMEM192 TMEM268 TMEM39B TMEM50A TMEM70 TNFAIP2 TNFAIP8 TNFRSF21 TNFSF8 TOB1 TOM1L1 TPRA1 TPX2 TRANK1 TRIM45 TRIM6 TRIO TRIP10 TRIP11 TRIQK TRPS1 TSC1 TSFM TSLIG1 TSTD1 TTC39A TUBB3 TWSG1 UBA7 UBALD2 UFSP1 UQCC6 UQCR10 USP15 USP24 VPS13B WEE1 WWTR1 XBP1 XDH XPOT YJEFN3 YWHAE ZC3H12C ZDHHC5 ZFP90 ZFYVE21 ZFYVE27 ZG16B ZNF14 ZNF467 ZNF57 ZNF571 ZNF644 ZNF652 ZNF700 ZNF740 ZNF764 ZYX

Column: 13058_2024_1876_MOESM2_ESM.xlsx-Table_S1-Top_50; 13058_2024_1876_MOESM2_ESM.xlsx-Table_S1-THR-50; 13058_2024_1876_MOESM4_ESM.xlsx-Sheet1-THR-50
Genes (43): ABCG1 AGGF1 ARHGAP21 BCLAF3 C10orf95 CA12 CBFA2T3 CCDC148 CCDC149 CCDC30 CDC20 COQ7 DEGS2 EVA1A IRF1 KCNK6 LYN MAML2 MAPT MET MINDY1 MOAP1 NDUFB10 P3H2 PARP12 PDPK1 PNPLA6 RHOB RHOH SDHAF3 SERTAD3 SLC38A1 SMIM1 SPATS2L TAP2 TBC1D30 TBCK TGFBR2 TNFAIP2 TOM1L1 TRANK1 UQCC6 XBP1

Column: 13058_2024_1876_MOESM3_ESM.xlsx-THR-70-Gene
Genes (124): ABCA3 ABCG1 AGGF1 AGR2 AK2 AKR1C3 ALAS1 ALDH4A1 ALDH6A1 AR ATP5MC2 B2M BLVRA CA12 CBFA2T3 CCDC82 CDC20 CDC42EP3 CDK6 CLIP4 CMPK1 COQ7 CPE CROT CSAD CSGALNACT1 CSTB DCXR EGFR EPHB2 FAF1 FERMT1 FYN FZD4 GATA3 GBP1 GEMIN8 GFOD1 GPD1L ICA1 ICAM1 IFIT3 IL15 IL15RA IRF1 KIF2C KIF4A KLHL35 LDHB LMNB2 LOXL2 LYN MAP4K4 MAPT MET MOAP1 MPHOSPH10 MSH2 MSN NCAM2 NCAPH NOSIP NPDC1 NUCB2 OLFM1 PAFAH2 PARP12 PAX9 PBX1 PCYOX1L PDCD4 PDPK1 PIGH PIK3CD PIM1 PIMREG PLAAT4 PML POLR2F PPM1A PRLR PRR15L PSMB9 RALGAPA1 RBM7 REEP5 RHOB RHOH RIPK4 RND3 ROR1 RPS29 RPS6KA5 SCAMP1 SELENBP1 SEMA3F SERF2 SERTAD3 SH3BGRL SIDT1 SIK3 SLC16A6 SLC1A2 SLC38A1 SPDEF SPTAN1 SPTLC2 SRSF6 ST6GALNAC2 STUB1 TAP2 TBC1D30 TENT4A TFF1 TFF3 TMEM70 TNFAIP8 TPX2 TRPS1 TTC39A XBP1 XPOT ZNF467 ZNF652

Column: 13058_2024_1876_MOESM3_ESM.xlsx-THR-70-Gene_Name
Genes (100): ABCA3 AGR2 AKR1C2 AKR1C3 AKR7A3 ALDH6A1 ANXA3 AR B2M BUB1 CA12 CCDC82 CDC20 CDC42EP3 CFB CHST11 CLIP4 CMPK1 CROT CSAD CSGALNACT1 CSTB DCXR DEPDC1 EFNA5 FERMT1 FOXA1 FYN FZD7 GATA3 GBP1 GFOD1 GPD1L IFI16 IFIT1 IFIT3 IL15 IL15RA IRAK1 KIF2C KIF4A LDHB LMNB2 LYN MALL MAP4K4 MAPT MET MLPH MSH2 MSN MTMR2 MYO10 NCAPH NPDC1 NUP155 PALM PARP12 PBX1 PDCD4 PER2 PIERCE1 PIM1 PIMREG PLAAT4 PLCH1 POLR2F PRLR PRR15L PSMB9 REEP5 RHOB RIPK4 RND3 ROR1 SELENBP1 SH3BGRL SIDT1 SLC16A6 SLC38A1 SLC4A8 SPDEF SRD5A1 ST6GALNAC2 STAC TDG TENT4A TFF1 TFF3 TGFB3 TMEM70 TNFAIP8 TNFRSF21 TPX2 TRPS1 TUBB3 WWTR1 XBP1 XPOT ZNF652

Column: 13058_2024_1876_MOESM3_ESM.xlsx-THR-70-Gene_1
Genes (70): ABCA3 AGR2 AKR1C3 ALDH6A1 AR B2M CA12 CCDC82 CDC20 CDC42EP3 CLIP4 CMPK1 CROT CSAD CSGALNACT1 CSTB DCXR FERMT1 FYN GATA3 GBP1 GFOD1 GPD1L IFIT3 IL15 IL15RA KIF2C KIF4A LDHB LMNB2 LYN MAP4K4 MAPT MET MSH2 MSN NCAPH NPDC1 PARP12 PBX1 PDCD4 PIM1 PIMREG PLAAT4 POLR2F PRLR PRR15L PSMB9 REEP5 RHOB RIPK4 RND3 ROR1 SELENBP1 SH3BGRL SIDT1 SLC16A6 SLC38A1 SPDEF ST6GALNAC2 TENT4A TFF1 TFF3 TMEM70 TNFAIP8 TPX2 TRPS1 XBP1 XPOT ZNF652

Column: 13058_2024_1876_MOESM3_ESM.xlsx-THR-190-Gene_1
Genes (189): ABCA3 ABCG1 ADAM17 AGGF1 AGR2 AK2 AKR1C2 AKR1C3 AKR7A3 ALAS1 ALDH4A1 ALDH6A1 ANXA3 AR ATP5MC2 B2M BLVRA BUB1 CA12 CAMLG CASP4 CAV2 CBFA2T3 CCDC82 CDC14B CDC20 CDC42EP3 CDK6 CFB CHST11 CLIP4 CMPK1 COPZ1 COQ7 CPE CROT CRYL1 CSAD CSGALNACT1 CSTB DCXR DEPDC1 DUSP8 EFNA5 EGFR EPHB2 ETV6 EXT1 FAF1 FERMT1 FOXA1 FRAT1 FYN FZD4 FZD7 GATA3 GBP1 GEMIN8 GFOD1 GNG12 GPD1L HDAC7 HSF2 ICA1 ICAM1 IFI16 IFIT1 IFIT3 IL15 IL15RA IRAK1 IRF1 KIF2C KIF4A KLHL35 LDHB LMNB2 LOXL2 LYN MALL MAP4K4 MAPT MET MIPEP MLPH MOAP1 MPHOSPH10 MSH2 MSN MTMR2 MYO10 NCAM2 NCAPH NDUFA10 NOSIP NPDC1 NPEPPS NUCB2 NUP155 OLFM1 PAFAH2 PALM PANK2 PARP12 PAX9 PBX1 PCYOX1L PDCD4 PDPK1 PER2 PEX11B PEX7 PIERCE1 PIGH PIK3CD PIM1 PIMREG PLAAT4 PLCH1 PML PMVK POLD1 POLR2F PPM1A PRLR PRR15L PSMB9 RAB11A RAB5B RAB5C RALGAPA1 RBM7 REEP5 RHOB RHOH RHOT2 RIPK4 RND3 ROR1 RPS29 RPS6KA5 SCAMP1 SEC23B SELENBP1 SEMA3F SERF2 SERTAD3 SH3BGRL SIDT1 SIK3 SLC16A6 SLC1A2 SLC38A1 SLC4A8 SLC50A1 SPDEF SPTAN1 SPTLC2 SRD5A1 SRSF6 ST6GALNAC2 STAC STARD5 STUB1 TAP2 TBC1D30 TDG TEAD1 TENT4A TFF1 TFF3 TGFB3 TMEM39B TMEM70 TNFAIP8 TNFRSF21 TPX2 TRIM45 TRIO TRPS1 TTC39A TUBB3 WWTR1 XBP1 XPOT YWHAE ZFYVE21 ZNF467 ZNF652

Column: 13058_2024_1876_MOESM4_ESM.xlsx-Sheet1-THR-70
Genes (69): ABCA3 AGR2 AKR1C3 ALDH6A1 AR B2M CA12 CCDC82 CDC20 CDC42EP3 CLIP4 CMPK1 CROT CSAD CSGALNACT1 CSTB DCXR FERMT1 FYN GATA3 GBP1 GFOD1 GPD1L IFIT3 IL15 IL15RA KIF2C KIF4A LDHB LMNB2 LYN MAP4K4 MAPT MET MSH2 MSN NCAPH NPDC1 PARP12 PBX1 PDCD4 PIM1 PIMREG PLAAT4 POLR2F PRLR PRR15L PSMB9 REEP5 RHOB RIPK4 RND3 SELENBP1 SH3BGRL SIDT1 SLC16A6 SLC38A1 SPDEF ST6GALNAC2 TENT4A TFF1 TFF3 TMEM70 TNFAIP8 TPX2 TRPS1 XBP1 XPOT ZNF652

Column: 13058_2024_1876_MOESM4_ESM.xlsx-Sheet1-i20
Genes (17): CDC50A CTLA4 CXCL13 CXCR6 DNAAF3 GZMH ICOS IFT43 KIR3DL1 KIR3DL3 KLRD1 ORMDL1 P4HA2 SPRED2 STX1A USP30 ZBED2

Column: 13058_2024_1876_MOESM4_ESM.xlsx-Sheet1-PAM50
Genes (48): ACTR3B ANLN BAG1 BCL2 BIRC5 BLVRA CCNB1 CCNE1 CDC20 CDC6 CDH3 CENPF CEP55 CXXC5 EGFR ERBB2 ESR1 EXO1 FGFR4 FOXA1 FOXC1 GPR160 GRB7 KIF2C KRT14 KRT17 KRT5 MAPT MDM2 MELK MIA MKI67 MLPH MMP11 MYBL2 MYC NAT1 ORC6 PGR PHGDH PTTG1 RRM2 SFRP1 SLC39A6 TMEM45B TYMS UBE2C UBE2T

Column: 13058_2024_1876_MOESM4_ESM.xlsx-Sheet1-Mammaprint
Genes (54): ADGRG6 ALDH4A1 AP2B1 BBC3 CCN4 CCNE2 CDC42BPA CDCA7 CENPA COL4A2 DCK DIAPH3 DTL EBF4 ECI2 ECT2 EGLN1 ESM1 EXT1 FGF18 FLT1 GMPS GNAZ GPR180 GSTM3 IGFBP5 KDM7A LIN9 MCM6 MELK MMP9 MS4A7 MTDH NMU NUSAP1 ORC6 OXCT1 PALM2AKAP2 PITRM1 PLAAT1 PRC1 RAB6B RASSF7 RECQL5 RFC4 RTN4RL1 RUNDC1 SCUBE2 SERF1A SLC2A3 STK32B TGFB3 TSPYL5 UCHL5

Column: 13058_2024_1876_MOESM4_ESM.xlsx-Sheet1-Oncotype_DX
Genes (17): ACTB AURKA BAG1 BCL2 BIRC5 CCNB1 CD68 CTSV ERBB2 ESR1 GAPDH GRB7 GSTM1 MMP11 MYBL2 PGR SCUBE2

Column: 13058_2024_1876_MOESM4_ESM.xlsx-Sheet1-PCNA_131
Genes (128): ADAMTS13 AHSP ALAS2 APOBEC3B ARID3A ASF1B AURKA AURKB BIRC5 BPGM BUB1B CCNA2 CCNB1 CCNB2 CDC20 CDC45 CDCA3 CDCA4 CDCA8 CDKN3 CDT1 CENPA CENPU CHAF1A CKLF CKS1B CKS2 DDX39A DNAJC9 DTL EPB42 ESPL1 FBXO5 FBXO7 FECH FEN1 FOXM1 GATA1 GINS1 GINS2 GTPBP2 GTSE1 GYPA GYPB H3-3A HMBS HMGB2 HMGN2 KEL KIF20A KIF22 KIF2C KIF4A KLF1 KLF15 LBR LIG1 LMNB1 LSM6 LYL1 MAD2L1 MCM2 MCM3 MCM4 MCM5 MCM6 MCM7 MELK MICB MIS18A MKI67 NCAPD2 NCAPD3 NCAPG2 NFE2 NSD2 NUDT1 NUP210 NUP37 NUSAP1 OIP5 ORC6 PCLAF PCNA PF4 PGD PLEK POLE2 PPBP PPIH PRC1 PSMD9 PTTG1 RACGAP1 RAD51AP1 RFC3 RFC4 RFWD3 RHAG RHCE RHD RPA3 RPIA RPP30 RRM2 SHCBP1 SMC4 SNF8 SNRPB SNRPD1 SPTA1 SRSF2 TACC3 TAL1 TCF3 TFDP1 TIMELESS TOP2A TPX2 TRIM10 TRIM58 TRMT5 TROAP TSPO2 TYMS UBE2C VRK1 ZWINT
